Source: Rummagene, which extracts columns of genes from supplementary tables. Genes are given as human symbols even where the study used another organism, and not in the table's order.

Genes (10): BAX BCL2 DDB2 DRG2 EIF5A HNRNPA0 KDELR1 PFN1 THOC6 TP53
Column: bi-13-191-s001.xlsx-Supplementary_4_Relation_of_net-Entity1_Name
Caption: Supplementary file 1 contains molecular network relations underlying hAFMSCs function in MCF-7 cells  Click here for additional data file

Genes (5): BAX BCL2 DDB2 HNRNPA0 TP53
Column: bi-13-191-s001.xlsx-Supplementary_4_Relation_of_net-Entity2_Name
Caption: Supplementary file 1 contains molecular network relations underlying hAFMSCs function in MCF-7 cells  Click here for additional data file

Paper: PMC10329748
